Paper: PMC7905667
Source: Rummagene, which extracts columns of genes from supplementary tables. Genes are given as human symbols even where the study used another organism, and not in the table's order.

Column: 12859_2021_Article_3968.nxml--Gene
Caption: of overlapping groups of variables [47], 10 non-overlapping pathways were selected and only the 37**6**  Last pathways and their corresponding genes(6)GTF2H5LIG3MAPK8NTHL1OGG1RAD50RPA4APEX1CDKN1AERCC2FEN1GTF2H4MBD4POLE3RAD51RFC2UNGCDKN2DCETN2CUL4AERCC1MLH1MPGPOLBPOLE4POLLRPA2SSBP1CCNHERCC4GTF2H3HMGB1(7)UGT1A8UGT2A1MGST2CYP2C8AKR1C2CYP2C9CYP2B6EPHX1MGST3AKR1C4COMTCYP2C19CYP2S1CYP2C18ADH1BADH7GSTA4GSTZ1MGST1NAT2ADH1CAHRNAT1ADH6AKR1C3CYP1B1UGT2B4ADH4ADH5AKR1C1ALDH3B1CYP2E1NQO1ALDH1A3CYP2F1DHDHSOD2GSTA2GSTM3GSTO2GSTP1CYP1A1CYP1A2CYP3A43GSTA3GSTM4UGT2B7AKR1A1ALDH3B2CYP2A6CYP3A4CYP3A7GSTM2GSTM5UGT2A3UGT2B11ADH1ACYP2D6(8)TGFBR3EBF2BCAT1VDRKAL1TM7SF3CASC1FGFR1OP2FGFR1KRAS2CCR3KISS1PROK2LIFPROKR2PTH1RNKX2-1(9)TGFB2IL18RAPCYP4F11EPHX2IL7IGFBP1IGFBP3IL17AIL10IGFBP4IL15MMP25IL16IL12AIL13IL18IL19IL2IL9PLA2G4BIL3TGFB1IL1BIL4IL1AIL23A10)EGFRCCND3MAPTMAP2K4EGFMAP2K2GSK3BPLA2G6PTENMAP2K1MYBL2AKT1MAP2K3FGFR3MAP2K7MAPK12TP53I3CCNA2MAPK7
Genes (152): ADH1A ADH1B ADH1C ADH4 ADH5 ADH6 ADH7 AHR AKR1A1 AKR1C1 AKR1C2 AKR1C3 AKR1C4 AKT1 ALDH1A3 ALDH3B1 ALDH3B2 ANOS1 APEX1 BCAT1 CCNA2 CCND3 CCNH CCR3 CDKN1A CDKN2D CETN2 COMT CUL4A CYP1A1 CYP1A2 CYP1B1 CYP2A6 CYP2B6 CYP2C18 CYP2C19 CYP2C8 CYP2C9 CYP2D6 CYP2E1 CYP2F1 CYP2S1 CYP3A4 CYP3A43 CYP3A7 CYP4F11 DHDH DNAI7 EBF2 EGF EGFR EPHX1 EPHX2 ERCC1 ERCC2 ERCC4 FEN1 FGFR1 FGFR1OP2 FGFR3 GSK3B GSTA2 GSTA3 GSTA4 GSTM2 GSTM3 GSTM4 GSTM5 GSTO2 GSTP1 GSTZ1 GTF2H3 GTF2H4 GTF2H5 HMGB1 IGFBP1 IGFBP3 IGFBP4 IL10 IL12A IL13 IL15 IL16 IL17A IL18 IL18RAP IL19 IL1A IL1B IL2 IL23A IL3 IL4 IL7 IL9 KISS1 KRAS LIF LIG3 MAP2K1 MAP2K2 MAP2K3 MAP2K4 MAP2K7 MAPK12 MAPK7 MAPK8 MAPT MBD4 MGST1 MGST2 MGST3 MLH1 MMP25 MPG MYBL2 NAT1 NAT2 NKX2-1 NQO1 NTHL1 OGG1 PLA2G4B PLA2G6 POLB POLE3 POLE4 POLL PROK2 PROKR2 PTEN PTH1R RAD50 RAD51 RFC2 RPA2 RPA4 SOD2 SSBP1 TGFB1 TGFB2 TGFBR3 TM7SF3 TP53I3 UGT1A8 UGT2A1 UGT2A3 UGT2B11 UGT2B4 UGT2B7 UNG VDR
